Paper: PMC7958453
Source: Rummagene, which extracts columns of genes from supplementary tables. Genes are given as human symbols even where the study used another organism, and not in the table's order.

Column: 13018_2021_2329_MOESM4_ESM.xlsx-Sheet1-Unnamed_1
Caption: 3b, and these genes were considered as the potential key genes for OP (Table **S2**)  Additional file 4. Table S2. The top 50 genes screened from PPI network and respective scores
Genes (50): CAPN2 CARD11 CBLB CCND2 CD27 CD5 CD6 CDK4 CHD4 DCAF1 DDX56 ESYT1 ESYT2 ETS1 EXOSC10 FTSJ1 GATA3 GCN1 HTT HUWE1 IKZF1 IL10RA INVS ITGB7 ITK ITPR3 KCTD7 LCK LY9 MDN1 MTA2 MTOR MYO1G NAT10 NSUN5 P2RY8 PHC1 PRKCQ PRPF19 SLAMF6 SNRNP200 TRIM32 TRMT2B TRRAP UBR4 UTP25 VPS11 VPS13D WDR77 ZAP70
